Paper: PMC12789731
Gene lists read by software from the paper's tables and supplementary files (Rummagene). Names were converted to human gene symbols, whatever the organism studied; row order is not kept.

Column: mmc1.pdf-25-Reduce_BMI_GIPR
Genes (11): APOA1 MTTP PPARA HMGCR ANGPTL3 LCAT NPC1L1 APOC3 LDLR CALCR APOB

Column: mmc2.xlsx-Table_S9-Unnamed_3
Genes (20): CALCR LPL PPARG ABCG8 APOA1 ANGPTL3 CETP LDLR GIPR MTTP PCSK9 HMGCR NPC1L1 APOC3 ABCC8 APOB KCNJ11 PPARA ABCG5 LCAT

Column: mmc2.xlsx-Table_S10-Table_S10_Characteristics_of_genetic_variants_for_target_genes; mmc2.xlsx-Table_S11-Unnamed_1; mmc2.xlsx-Table_S12-Table_S12_Heterogeneity_and_pleiotropy_tests_drug_targets_on_PCOS
Genes (16): NPC1L1 APOC3 PPARG MTTP APOA1 PPARA PCSK9 GIPR APOB LPL LCAT CETP HMGCR ANGPTL3 LDLR CALCR

Column: mmc2.xlsx-Table_S13-Table_S13_Detailed_results_of_SMR_analyses
Genes (5): PPARG KCNJ11 GIPR PCSK9 LPL
